Paper: PMC13378321
Source: Rummagene, which extracts columns of genes from supplementary tables. Genes are given as human symbols even where the study used another organism, and not in the table's order.

Column: mmc6.xlsx-Wu_CAF_genes-Gene
Genes (471): GPC6, MFAP5, MRPS6, THBS2, CFD, PGAM1, ITGA11, DCN, SCARA5, DYNLT1, GALNT16, PLPP3, MAF, LDHA, SH3PXD2B, MTUS1, HDLBP, COL15A1, MATN2, GADD45G, RPL38, PLAUR, MAB21L1, HPSE2, KLF4, ABCA6, ENC1, NPC2, BNIP3, OAF, SH3KBP1, GAS7, LOXL1, CD34, TAC1, PLP2, APOD, SOX4, ARPC2, SPHK1, EPSTI1, NNMT, LOXL2, GSTM5, ITM2C, FAIM2, DDAH2, GAREM1, RAC1, SFRP2, ITM2A, EGR1, RELN, IRF1, ANTXR2, MIF, BEX3, THYN1, PLPP4, ZFP36L2, ISG15, PERP, CLDN15, PDLIM5, CD99, RPL31, VEGFD, NOX4, RAI14, PDLIM4, IFI44L, WSB1, RGMA, CD81, HLA-C, PMP22, SEC62, PLXDC1, CTSB, CAPZB, RHOJ, TPM2, RPL26, FAM114A1, PODNL1, CALU, COL12A1, DDIT3, PDGFRL, NREP, PLP1, PDGFRA, NOVA1, SFRP4, COL5A2, PLTP, IFITM1, RSAD2, SPRY1, CCL5, SDF4, CREB3L1, ENPP2, IL32, ZYX, CD55, APOL1, TGFB1I1, COL6A3, ALDH9A1, GABARAP, RAB31, TMEM98, FN1, TGFBR3, PDLIM7, HSPA1B, MMP14, PDGFD, ENTPD1, ABCA8, FBXO32, IGF2, DNAJB1, COL6A6, ACTN1, MYLIP, PHYHD1, RSRP1, TNN, RASD1, THBS1, PFN1, SMIM3, LAMA2, MXRA8, SLC40A1, NRN1, BST2, COLEC12, CXCL10, C5orf46, MUCL1, FAP, LRRC15, MMP11, FGF10, INTS6, IL1R1, PTMS, TMEM176B, BCAT1, SLC26A5, FBLN5, LGALS3, CAPN6, COL11A1, HM13, GPNMB, RPS10, FAH, FCGRT, FBLN1, RPS29, BTG2, TMBIM4, CCDC85B, FOS, RARRES1, MTCH1, ADH1C, S100A11, GREM1, PHACTR2, CKS1B, RRBP1, KDELR2, RCN1, NPPC, BDKRB2, RBMX, GPM6B, CD82, CERCAM, STAT1, TPM1, FNDC1, GJB2, LDB2, PTN, CD24, IFNGR2, PSMB9, ALDOA, IFNGR1, UBE2L6, PGK1, S100A16, TUBA1C, DCX, CHD9, SERP1, LAPTM4A, OLFML2A, DPT, ANXA1, SULF2, TCF7L2, PRRG3, RUNX1T1, TNFSF13B, TNFRSF12A, LTBP2, CST1, TCEAL7, SSR3, CNN2, PRCP, DDIT4, MFAP4, SH3BGRL3, DLK1, CCDC80, CIRBP, NFIA, OLFML3, MAFB, NME4, LAMC3, ISLR, RAMP1, SEC61B, APOC1, WARS1, LAMP5, TCF4, LUM, SMPDL3A, GULP1, COL14A1, CHCHD10, TNRC6B, TAGLN, NICOL1, HAPLN3, CAVIN1, IGFBP5, ID2, CLEC11A, BICC1, ABCA10, CPQ, SGCE, MXRA5, CRABP2, PRKAR1A, CD302, OSTC, PKM, SELENOM, PYCR1, SLC2A3, YBX1, GLT8D2, CDKN1C, CHPF, CD68, DIO2, DPYSL3, MYH9, ATP5F1D, PTTG1IP, LRRC17, PRELID1, LOX, ANPEP, HLA-B, UBB, BOC, GSTM3, ANTXR1, COTL1, SDC1, HCFC1R1, PRSS23, CRYBG3, LMO7, ITGA5, FXYD1, OGN, CXCL1, CDKN2C, PALLD, PTGDS, PSAP, MFAP2, NTM, NR2F1, ADAMTS5, MAGED2, CNPY2, TXNIP, ADAMTS12, ARL4C, EIF5A, COL5A1, THY1, CCNL1, ZFHX4, INHBA, MRPL41, CCN1, IGFBP3, FMO1, P4HA2, CD74, BGN, MIS18BP1, RGS2, S100A10, AGTRAP, TPI1, CXCL13, ADAM12, GBP1, SRPX, BASP1, SMCO4, ENO1, PSME2, LAP3, SELENOP, CXCL12, MYDGF, ACP5, FBN1, COL8A1, PNISR, PLAU, SOD2, P4HB, HSPA1A, COL1A1, LMAN1, STRA6, HILPDA, TPM4, CXCL14, FXYD5, KLK1, SERPINH1, ASPN, ALX4, LRP1, FAM20A, LHFPL2, SEMA5A, MMP19, FUS, PLIN2, GUK1, MME, GSN, PBX1, LSP1, ARL6IP1, IP6K2, HEXA, TMEM45A, TNXB, NRP2, EGR2, POSTN, CRYL1, NID1, IGF1, OSR1, GPX1, SESN3, ABCA9, GLIPR1, LIPA, PRNP, CELF2, SULF1, MEIS2, PLEKHH2, RPS20, C3, TYMP, LAMB1, ALDH1A1, ZBTB20, SFRP1, PGRMC1, DUSP1, LMCD1, SGK1, EGLN3, TSHZ2, VCAN, FIBIN, N4BP2L2, TCTN3, CTHRC1, ITGBL1, IGSF10, RARRES2, LXN, JAM2, EMP3, VKORC1, EIF4A2, HACD4, GPC3, CST3, CMTM3, LOC102723407, PDPN, AP2S1, ARHGAP24, PDIA3, ATP6V0D1, KRT10, ZFP36, SPOCK1, CXCL11, SPON2, HTRA1, RBP1, TSPO, AEBP1, PARP14, PLOD2, COMP, BMP4, CPXM1, ADH1B, FLNA, MMP16, STEAP1, PRDX4, MMP2, ADD3, ARRDC3, TGFB1, CA12, ADAMTS2, ENPP6, RUNX1, PCDH18, RPL23, ANGPTL1, ST13, IGFBP6, TIMP3, MYL12A, STEAP2, CXCL9, COL10A1, CLIC4, SLC16A3, FOSB, PLAGL1, CYP20A1, DNAJC1, MTDH, EDNRB, CRABP1, CCN5, FGFR1
